Source: Rummagene, which extracts columns of genes from supplementary tables. Genes are given as human symbols even where the study used another organism, and not in the table's order.

Genes (38): SMARCA4, BAZ1B, G6PC2, SLC30A8, ZPR1, THADA, ABCG2, SH2B1, APOA5, CFH, SUGP1, KCNQ1, GALNT2, SLC12A3, JAZF1, ABCG5, HNF4A, DOCK7, BUD13, GRIN3A, KCTD10, B4GALT4, CRP, LDLR, ARMS2, CDKAL1, SLC2A9, NOTCH2, APOB, FADS1, GCKR, PCIF1, CELSR2, ABCG8, LPL, LRP5, ABCA1, TTC39B
Column: pgen.1004678.s007.xlsx-All-What_Gene_BF
Caption: coronary heart disease, and age-related macular degeneration, with detailed information about these SNPs in **S1 Table**  Information on the 80 SNPs of this study.(XLSX)  Click here for additional data file

Genes (22): TBL2, KCTD15, LIPG, MC4R, TIMD4, APOC1, TSPAN8, CILP2, ZPR1, PAH, INSIG2, HNF1A, TNFRSF11B, CELSR2, MAFB, PCSK9, GNPDA2, LIPC, CETP, LPL, TMEM18, APOB
Column: pgen.1004678.s007.xlsx-All-Nearest_gene

Genes (15): BUD13, APOC1, SLC30A8, ZPR1, ABCG2, LIPC, GCKR, SLC2A9, CELSR2, APOB, FADS1, KCNQ1, LPL, KCTD10, DOCK7
Column: pgen.1004678.s008.xlsx-Sheet1-Gene
Caption: significant result. We detail all association results meeting our PheWAS criteria for replication in **S2**  All results of this study meeting our PheWAS criteria for replication.(XLSX)  Click here for additional data file

Genes (11): CELSR2, LPL, FADS1, APOB, APOA5, GCKR, APOC1, BUD13, ZPR1, SLC2A9, ABCG2
Column: pgen.1004678.s009.xlsx-Sheet1-Closest_Gene_s
Caption: result. We detail all association results meeting our PheWAS criteria for replication in S2, **S3**  Results of this study replicating previously published associations.(XLSX)  Click here for additional data file

Paper: PMC4256091
